Paper: PMC10784477
Gene lists read by software from the paper's tables and supplementary files (Rummagene). Names were converted to human gene symbols, whatever the organism studied; row order is not kept.

Column: 41420_2024_1801_MOESM1_ESM.xlsx-Sheet1-Common_proteins
Caption: MYOCWT and MYOCS341P, and 97 proteins differentially interacted with MYOCS341P (Fig. 6B and Table **S1**)  Table S1
Genes (245): PDIA6, KPNA3, YWHAZ, GRK6, CHCHD3, CTSB, CKB, H1-4, RPLP2, PTBP1, RPSA, ATP5F1B, CDSN, CCT6A, RPL7, CSRP2, RPS25, RPL23, PRORP, LAMTOR4, FAT4, MSH6, MCM3, IPO7, RBM3, ATP5F1D, PPIB, RPL4, SAMHD1, STOM, ENO1, RPL34, S100A11, ALYREF, XPOT, NACA, MYOC, ACP1, ATP5F1A, RBM14, EFHD2, MCM7, YWHAG, HSP90B1, ATP5PD, RPL31, HNRNPAB, CD2BP2, HSPA9, LDHA, DLST, CALM1, CHMP5, KLK11, FXR2, WTAP, RPL23A, UNC45A, DNAJC9, POLD1, ASNS, SAFB, BGN, NAP1L1, U2AF2, WDR77, SDF2L1, MYL12B, C1QBP, RPS3, DNAJA1, RPS24, DNAJB11, TUBB6, SNRPE, PPIA, TMPRSS13, FLNB, SNRPF, DDX17, FBL, EEF1G, NUFIP2, AHSG, LAMP2, RNPS1, NPRL2, GSTP1, NAP1L4, SQSTM1, PHF5A, JUP, HSPA1A, SLC25A5, COPB1, DYNLL1, PLEC, MYL6, EIF6, BAG2, SRSF4, DNAJA3, RPS2, PAWR, LGALS1, RPL6, LASP1, ALOX12B, ILF3, YWHAQ, PABPC1, RPL35A, FIP1L1, H1-2, TIMM50, SLC3A2, TUBAL3, RPS5, XPO1, HNRNPA0, ACTA2, DNAJB6, DEFA1, PSMA4, SF3B2, TPM3, CFL1, LSM14A, COL1A1, DMBT1, KGD4, P4HA1, PRRC2A, RPL10, C4A, RPLP0, PHB1, FAM107A, CHTF18, TMCO6, DCAF7, RBM7, RPS20, ACAT1, TAF15, NONO, TARS2, RPS17, DYNLL2, ACTB, ALOXE3, HNRNPF, RPS9, NUCLEOLIN, SDF4, TUBB2A, H3C1, TP53, RNGTT, RPL27A, PRDX3, EEF2, H1-3, KPLCE, TRIM25, RPS23, UQCRH, FTL, NDUFS8, CCT3, FLG, SCGB1D2, CAT, RPL10A, CPA2, RNMT, CTSD, P4HB, FHL3, DHFR, SERPINE1, RPS16, KPNA2, ANXA1, ITPRIPL2, HSPB1, PKM, PRDX1, ARF4, RPL18, PARK7, RBM8A, TUFM, DNAJA2, RPL19, RPS27A, PHGDH, PCBP1, LTV1, TUBB4B, RPL29, ILF2, SRSF9, PNN, EIF3J, IDH3B, ARG1, NEUROD4, OS9, KPNB1, PRDX2, MDH2, RPS10, CPA5, AKAP8L, HSPD1, PRSS1, OGDH, SRSF10, CHMP4B, TUBA1C, EEF1D, ATP5ME, SLFN11, DDB1, FAU, RPS26, EFTUD2, SERBP1, TPI1, PPHLN1, RPS12, RPS13, CHMP1A, RPL30, RPL24, MDN1, PRKDC, DDX5, ACIN1, RPL38, XPO5, RPL7A, BAG4, PBDC1
